Paper: PMC6899764
Source: Rummagene, which extracts columns of genes from supplementary tables. Genes are given as human symbols even where the study used another organism, and not in the table's order.

Column: JCP-235-1296.nxml--Gene
Caption: the intersection of survival analysis and joint survival analysis, we locked six prognostic genes C11orf**2**  Correlation between methylation sites and gene expressionEVI2APRR15LRIPK4SSX1ZNF418
Genes (26): BST2, ACTRT3, ZNF418, NR0B2, KRTCAP3, HOXB6, FMO2, HOXA7, C11orf21, GRAP2, SSX1, BCAM, UGT1A8, NNMT, PRR15L, ACSM5, EVI2A, HHLA2, C1orf116, ZNF888, CD69, MTHFR, RIPK4, FABP7, MOB3A, MAL

Column: JCP-235-1296.nxml--Gene_symbol
Caption: the intersection of survival analysis and joint survival analysis, we locked six prognostic genes C11orf**2**  Correlation between methylation sites and gene expressionEVI2APRR15LRIPK4SSX1ZNF418
Genes (5): EVI2A, SSX1, PRR15L, ZNF418, RIPK4
